Paper: PMC11698456
Gene lists read by software from the paper's tables and supplementary files (Rummagene). Names were converted to human gene symbols, whatever the organism studied; row order is not kept.

Column: pone.0309049.s002.docx-0-Protein
Genes (7): SERPINA1, CFB, VTN, APOBR, CDHR5, AMBP, APOE

Column: pone.0309049.s003.docx-0-Protein
Genes (8): CFB, CDHR5, APOE, APOBR, SERPINA1, AFP, AMBP, VTN
